Source: Rummagene, which extracts columns of genes from supplementary tables. Genes are given as human symbols even where the study used another organism, and not in the table's order.

Genes (7): CD27 CMTM6 HERC2 CD47 CTSB FOXP3 MTOR
Column: 1930706.f1.docx-1-Immune_regulatory_factor
Caption: Table S1: relationship between immune cell fraction and prognosis. Table S2: relationship between immune regulatory factor fraction and prognosis. Table S3: relationship between immune regulatory factors and clinical-pathological parameters. Figure S1: analysis of the prognosis value of tumor-infiltrating immune cells. Figure S2: analysis of the prognosis value of tumor-infiltrating immune cells. Figure S3: analysis of the prognosis value of immune regulatory factors. Figure S4: analysis of the prognosis value of immune regulatory factors. Figure S5: relationship between immune regulatory factors and clinical-pathological parameters. Figure S6: relationship between immune regulatory factors and clinical-pathological parameters. Figure S7: relationship between immune regulatory factors and clinical-pathological parameters. Figure S8: relationship between immune regulatory factors and clinical-pathological parameters  Click here for additional data file

Genes (6): CD274 CTLA4 IDO1 CD276 TIGIT PDCD1LG2
Column: 1930706.f1.docx-1-Immune_regulatory_factor_1

Genes (13): CTSB TIGIT IDO1 PDCD1LG2 CD27 CD276 MTOR CTLA4 CD274 CD47 CMTM6 FOXP3 HERC2
Column: 1930706.f1.docx-2-Immune_regulatory_factor

Paper: PMC7857889
